Gene lists read by software from the paper's tables and supplementary files (Rummagene). Names were converted to human gene symbols, whatever the organism studied; row order is not kept.

Genes (15): AKAP3, AKT1, CDK5R2, GRK4, MAST1, NEK3, NEK9, NTRK3, PIK3AP1, PRKCA, PXK, STK11, STYXL1, TAOK3, TNK2
Column: 1476-4598-9-218.nxml--Gene_Symbol
Caption: Ewing's sarcoma. We developed robust siRNA-screening assays for four Ewing's sarcoma cell lines, TC-32, TC-7**1**  Gene targets identified by RNAi screening as important in growth of Ewing's sarcoma cellsAKAP3AKT1CDK5R2GRK4MAST1MK-STYXNEK3NEK9NTRK3PIK3AP1PRKCAPXKSTK10*STK11TAOK3TNK2

Paper: PMC2933621
